Gene lists read by software from the paper's tables and supplementary files (Rummagene). Names were converted to human gene symbols, whatever the organism studied; row order is not kept.

Genes (5): ATF4 ATF6 DDIT3 EIF2AK3 UPF1
Column: 41598_2025_86287_MOESM2_ESM.pdf-1-Antibody

Paper: PMC11757752
